Source: Rummagene, which extracts columns of genes from supplementary tables. Genes are given as human symbols even where the study used another organism, and not in the table's order.

Genes (39): BAG3, BEX1, CAMP, CIMIP2A, DNM3, DPP10, EFHC2, F8A1, FCGR2A, FERMT1, GIPC2, GOLGA6L10, GPR52, GRINA, GSTM5, IL12RB2, KCNAB1, KLHL26, LCN2, LTF, MATN2, MMP8, NEURL1B, NOTCH4, PROK2, PXDN, RNF212, RNFT2, RYR1, SLC16A14, SLITRK4, SPARCL1, TFDP3, TMCC2, TREML2, TTN, TUBA8, ZNF462, ZNF532
Column: v1.xml-Table_2-Up-regulated_in_the_old_subjects

Genes (43): ADAM19, CASP1, CD226, CD247, CD3E, CD53, CRYL1, CX3CR1, CYSLTR1, DSG3, ELAPOR2, EML3, ETS1, FCGR3A, FCRL1, GALM, GBP4, GIMAP6, GIMAP8, GNLY, GRK5, GZMA, HEYL, IGLL5, IKZF2, IKZF3, IL18RAP, ITGAX, ITGB8, KLRF1, LAX1, PARM1, PLAAT4, ROBO1, S1PR5, SAMD3, SH2D1B, SLFN5, SP140, SPI1, ST3GAL5, TDRD9, WHR1
Column: v1.xml-Table_2-Unnamed_4

Genes (44): BAG3, BEX1, CAMP, CASP1, CD226, CD247, CD3E, CX3CR1, DPP10, ETS1, F8A1, FCGR3A, FCRL1, FERMT1, GIMAP6, GIMAP8, GNLY, GOLGA6L10, GPR52, GRINA, GRK5, GSTM5, GZMA, IKZF3, IL18RAP, ITGAX, KLRF1, LAX1, LCN2, LTF, MMP8, PARM1, PROK2, PXDN, RNF212, S1PR5, SAMD3, SH2D1B, SLFN5, SLITRK4, SPARCL1, TREML2, ZNF462, ZNF532
Column: v1.xml-Table_4-Gene

Genes (14): CAPN2, CD226, CDKL1, DHX38, HOXB3, LAX1, MIA2, MLC1, NAPRT, PAX9, POLE3, RUNX3, THRB, ZC3H11A
Column: v1.xml-Table_5-Gene

Paper: PMC4447531
